Source: Rummagene, which extracts columns of genes from supplementary tables. Genes are given as human symbols even where the study used another organism, and not in the table's order.

Genes (11): HDAC8, HDAC10, HDAC4, HDAC6, HDAC5, HDAC11, HDAC1, HDAC9, HDAC7, HDAC2, HDAC3
Column: 41591_2022_1751_MOESM10_ESM.xlsx-ExtDataFig_6-Unnamed_0

Genes (29): CDK2, ZBTB16, IKBKB, MED17, KLF6, SMAD3, CAPN3, CALCOCO1, ING5, PHF5A, PLCB1, TGFB3, BMP10, SS18L1, ELK3, IRF1, CRLF3, TAF8, NUP85, DAB2, TP53BP1, APBB1, CKS1B, EHF, RNF187, MAPRE3, IRF6, DDIT3, CEP290
Column: 41591_2022_1751_MOESM9_ESM.xlsx-ExtDataFig_5a-Geneid; 41591_2022_1751_MOESM9_ESM.xlsx-ExtDataFig_5a-Gene_name

Genes (6): MT1F, MT1X, MT1E, MT1M, MT1H, MT1G
Column: 41591_2022_1751_MOESM9_ESM.xlsx-ExtDataFig_5b-Geneid; 41591_2022_1751_MOESM9_ESM.xlsx-ExtDataFig_5b-Gene_name

Paper: PMC9018415
